Paper: PMC4305555
Gene lists read by software from the paper's tables and supplementary files (Rummagene). Names were converted to human gene symbols, whatever the organism studied; row order is not kept.

Column: jpts-27-175.nxml--Region
Caption: In **Table 1**  Comparison of foot pressure distributions between before and after lumbar stabilization exercise (Unit: % N/cm2)F1F2F3F4F5F6R3R4R1R2
Genes (6): ATP5PF, CD1A, CD1D, F2, F3, F5
